Paper: PMC8667730
Gene lists read by software from the paper's tables and supplementary files (Rummagene). Names were converted to human gene symbols, whatever the organism studied; row order is not kept.

Column: fimmu-12-774233.nxml--Abbreviation; fimmu-12-774233.nxml--FLAB
Caption: flaB profiles (F1−F14 mutants) upon binding to TLR5. As shown in Figure 11 and **Table 4**  Calculated dissociation constant (Kd) values flaB mutants binding to TLR5 protein inferred by SPRWTF1F2F3F4F5F6F7F8F9F11F12F13F14
Genes (9): ATP5PF, F11, F12, F2, F3, F5, F7, F8, F9
